Paper: PMC11161988 (part 3 of 4)
Source: Rummagene, which extracts columns of genes from supplementary tables. Genes are given as human symbols even where the study used another organism, and not in the table's order.

Column: 12906_2024_4523_MOESM3_ESM.pdf-76-PTGR1
Genes (92): ABHD12, ADAM33, ADORA2A, AGO1, ANXA13, ASH2L, ATP2B1, BAG5, BCL7C, BZW1, CACNA1D, CAND1, CCP110, CCT8, CDC42BPA, CKMT1B, COLGALT2, CPSF7, DAPK2, DHX16, DPYS, DSCAML1, EIF4EBP2, ESF1, GABRD, GJA4, GNG2, GNGT2, H3-4, HAGH, HLA-DRA, IL31, KCNH5, KCNJ6, KCTD17, KNSTRN, KRT86, LACC1, LHX3, LRPPRC, LUC7L3, LYPD1, MAPKAPK3, MAU2, MED17, MICALL1, MYBBP1A, N4BP2, NDUFA2, NFX1, PDF, PDK4, PDSS2, PHACTR1, PKN3, POLR1F, PSMD1, PSMD2, PTPRZ1, PURG, RCC1, RNF149, RP2, RPA3, RPS21, RYR2, SACK1B, SEMA4G, SHC3, SIGMAR1, SLC11A2, SLC27A4, SLC30A7, SLC5A6, SLC6A5, SQLE, SRSF7, ST6GALNAC2, STX12, TAF7L, TCERG1L, TDP2, TIAL1, TMED1, TNFAIP8, TSPEAR, TWNK, UBN1, YTHDC2, YY2, ZC3H11A, ZNF155

Column: 12906_2024_4523_MOESM3_ESM.pdf-77-H2AW
Genes (91): ADAMTSL4, AGFG1, ALX3, ANGPTL8, ARFGAP1, CAMK4, CAP2, CCR8, CLEC3A, CLIP2, CMA1, CRYBG1, CRYBG2, CYP2R1, DHDDS, DHX58, DIAPH2, DLAT, DNAAF1, DYNC1I2, EMP3, ETAA1, EXOC4, FRMD7, GID8, GINS1, GLDN, GPR180, GTF2H2, H2AC7, HSD17B11, IL11RA, ITPRID2, KRT83, LIN9, LRRC41, LTBP3, LYL1, MANEA, MGST1, MOSPD1, MPDU1, MTNAP1, MTX1, NEXN, NFATC4, NPHP3, PDE3A, PDE4A, PIGN, PLOD3, POLM, PREP, PSMC2, PSPC1, PTGDR, PUM2, RCN2, RGS16, RHBDL3, RLBP1, RNF126, RNF7, SACK1A, SAP18, SELENOK, SEMA4B, SGSM3, SLC25A37, SLC25A51, SLC29A2, SRSF5, SSBP4, SSX2IP, SUDS3, SURF2, TADA3, TBC1D9B, TBXA2R, TEC, TLK2, TMEM41B, TMEM59, TNFSF14, UBA2, VAMP1, ZC3HAV1, ZNF283, ZNF471, ZNF563, ZNHIT2

Column: 12906_2024_4523_MOESM3_ESM.pdf-78-F11
Genes (89): ABCG1, ACVR2B, ADAM2, ADAMTS4, AFF2, ANK3, AOC1, ARL6IP5, ATG10, BHLHE41, BYSL, CANT1, CAPRIN1, CHRNA4, CILP, CNTRL, COASY, COL13A1, CST9, DLX2, DNAAF4, DSC1, DUT, ELP3, ENDOG, EPB41L2, FAM120C, FMN1, FUCA2, FXYD3, GABBR1, GAGE2C, GOSR1, HHIPL2, HOXD10, HYDIN, IL17B, ISYNA1, KIAA1217, KIF20A, KRT75, LARP4, LONRF3, MRPL44, NCAPD2, NDUFA3, NELL1, NOP53, NPHP4, OGDH, PARG, PCDH20, PITPNM3, PSMC3, PSMD4, PTGES3, PUS7, RAMP1, RBM25, RMP64, RPGRIP1, RPL23, RTN4R, SALL3, SAP130, SCN1B, SGCE, SH3PXD2B, SIN3B, SLC25A21, SLC25A27, SLC28A1, SLK, SNRPA, SOSTDC1, SOX8, SRCAP, STX5, SUCLA2, TAAR1, TESK1, TMEM116, TMEM219, TMTC4, TNS3, TSPAN13, TTF1, WDR45, ZNF462

Column: 12906_2024_4523_MOESM3_ESM.pdf-79-TRIP4
Genes (85): AHDC1, AIRIM, ANKEF1, BCL2L14, BNC2, CCRL2, CD93, CDK5RAP3, CHORDC1, CLCNKB, COL25A1, CRB3, CREB3L2, CYP4V2, CYSLTR1, DAW1, DCLRE1A, DGKG, DIO3, DNAH17, DYNLL1, ERH, FAM76B, FAR1, FLACC1, FPR2, FUZ, GPR45, GRK5, H2AC8, HELZ2, HIP1R, HSD17B12, KCNQ5, KIF24, KRT73, LARP7, LMF2, MINAR1, MPDZ, MT1X, NELL2, NLRP14, NSDHL, NUP210, OTUD7A, OXSM, PAFAH1B2, PANK4, PDCD5, PDZD7, PIP5K1C, PLPP3, POMT1, PPIF, PRAF2, PROC, PRRT2, PSMC1, PSMD3, RAB22A, RMND1, RPL36AL, SEC16A, SERPINF2, SH3GLB1, SLC33A1, SNU13, STAM, STPG1, STXBP1, SYT6, TAMM41, TELO2, TMEM45B, TNFRSF21, TREML1, TTPA, UGT8, USP18, VRTN, XRN1, ZNF469, ZNF646, ZNF687

Column: 12906_2024_4523_MOESM3_ESM.pdf-80-VPS4A
Genes (85): ABCG5, ADAMTS9, AP3B1, ATG14, CACNA1S, CDK14, CNN1, CTDP1, CYP7B1, DHPS, DIDO1, DLX1, DMRTA1, DOCK2, DRD5, EN2, EPX, FOXN3, FUBP3, FYTTD1, GCC2, GNG11, GSTM5, GTF3C2, GUF1, H2AC19, HOXB5, IRF2BPL, KDM7A, L2HGDH, L3MBTL3, LRWD1, LYZ, MED4, MT1A, MTCP1, MYL3, MYLK2, MYO5B, NEU2, NPY5R, NTSR2, NUP188, OGA, OTOGL, OTUD7B, PAPSS1, PGAM5, PIP4K2A, PLAAT1, POLR1G, PPIL2, PPP1R7, PRPF19, PRRT1, PSMD11, PSMG2, PTBP3, RAB2A, RCCD1, RGS1, ROMO1, RPH3AL, RPL32, RRS1, RTP1, SALL1, SEC31A, SH3TC1, SLC19A2, SNCB, SNRPD1, SUPT5H, SVIL, TAS2R13, TAT, TCEAL1, TMSB15A, TRAPPC9, TRIM16, TRIM39, VGLL4, ZBTB12, ZBTB7B, ZNF546

Column: 12906_2024_4523_MOESM3_ESM.pdf-81-SLC2A10
Genes (91): ACTL8, AGPS, AHCYL2, ARPP19, AUNIP, BAMBI, BBS7, BMP3, CAPNS1, CBY1, CCNB1IP1, CEP131, CEP70, CHD6, CNGA3, COIL, COLEC11, COQ8B, CREB5, CRHR2, CXCL17, DDIT4, DDX50, DDX60, DHX35, DNAJB7, DOCK7, EFR3A, EXOSC10, EXOSC9, FTSJ3, GABPA, GAS2, GATAD2B, GDF6, GGNBP2, GON4L, GSTM4, GTF2B, HACD3, HIVEP3, HNRNPAB, IARS1, IFI6, KCNA4, KIFBP, KLF16, LAP3, LIME1, LXN, MAP3K9, MCM10, MEAF6, MEF2C, MFSD1, MORF4L1, MRPS9, NARS1, NCKAP1, NDUFV2, OR12D3, OSBP, OSGIN1, OTX1, PANX2, PAQR3, PCNX3, PCYT1A, PDIA6, POP4, QDPR, RCAN1, RGMA, ROPN1L, SEMA7A, SF3B3, SLC18A2, SLC1A7, SLC6A8, SNX8, SUPT4H1, TMEM50A, TNPO1, TRIB1, TRIP6, TRMU, TRPM3, TSTD1, ULBP2, ZBTB17, ZNF624

Column: 12906_2024_4523_MOESM3_ESM.pdf-82-IRX3
Genes (90): ABCD4, ADAMTS8, ADARB1, ALDH7A1, ANKLE2, ANO9, AP3D1, ARFGEF1, ATG9B, ATP5MK, ATP6V0B, ATP8B2, BASP1, BLVRB, BTLA, CACNG5, CADPS, CAMK1D, CAPZA1, CATSPERE, CAVIN2, CHMP1A, CIAO2B, CLCN3, COG2, CST1, CTDSPL, CUL9, DARS1, DDO, DDX20, ELOVL5, FBXL7, GBP1, GCSH, GIMAP1, GNB5, GNG13, GNL2, GSDMC, IFRD1, IFT172, IGSF10, IGSF11, IL17RC, IL25, INTU, ITGB7, KCNA1, KIF5A, KLHL22, LSM4, LTBR, MAP3K10, MAP3K3, MAPDA, MAVS, MIER3, MRPL58, MYO1E, NCAPD3, NDUFA1, NFKBIB, NRARP, NSUN5, PAGR1, PARP9, PCBD1, PPP2R5A, RASIP1, SCAMP3, SERPINB1, SLC25A46, SLC29A4, SLC35E1, SPTLC2, SSBP1, STIM2, STK38, STMN3, TIGIT, TMEM39A, TRA2A, U2SURP, UBE2F, USP5, VIRMA, ZNF292, ZNF385D, ZNF510

Column: 12906_2024_4523_MOESM3_ESM.pdf-83-ZC3H7B
Genes (88): ABCC10, ADGRF4, AGTPBP1, ANKRD65, BAZ1A, BICRA, BLTP1, C4orf50, C5orf34, CAMSAP1, CDC34, CHCHD3, CHRNA9, CSRP3, DHX29, DIMT1, DOK2, EIF4G2, EXOSC1, FA2H, FAM217B, FASTKD3, FDFT1, FNDC5, FUT1, GLIS1, GRB14, GUCY1A2, HEATR9, JAKMIP3, KCNJ15, KIR2DL3, KRTAP20-1, KRTAP21-1, LIPA, LPIN2, LYPD6B, MFHAS1, MMRN2, MYOCD, NCR2, NDUFB9, NME4, NPBWR2, NR1D1, OR1N1, PDE7B, POLR2K, POU2F2, PPIAL4A, PPID, PPIE, PRIM1, PRPF38B, PURB, RAET1G, RARRES2, RNASEH2A, RNF130, RPP14, RUMY1, S100A16, SCARA5, SLC25A20, SLC30A4, SNRNP25, SPATA21, SSR2, TEN1, TENT4B, TFCP2, THOC3, TMEM125, TOM1L2, TRIM46, TRIML1, TUT4, UBE2Q1, UGT2B11, UST, WDR53, YME1L1, YPEL2, ZC3H12A, ZMYM4, ZNF438, ZNF541, ZNF75A

Column: 12906_2024_4523_MOESM3_ESM.pdf-84-ZNF442
Genes (86): ABCD3, ACSL1, ACTR5, ACVR1C, ADH4, ADO, ADPRH, ANP32A, APBB1, ARHGAP32, ARL2, ARNT2, ASIC3, ATP6V0A2, BCL2L15, CAMK1G, CAMKMT, CARD16, CCNF, CDC42EP3, CDH7, CEBPZ, CENPU, CINP, CLDN12, COBL, COL8A1, COX5B, CRYGC, DNAJB4, EIF3G, EN1, ERGIC2, FAM20C, FBXL20, GABRG2, GEMIN4, HAUS6, HNRNPLL, HUNK, HYCC2, IPO5, KCTD7, KLKB1, LACRT, LBX1, MED15, MED24, MED25, MOGS, MSRA, MYCBP, NAGA, NBPF15, NDUFS1, NEK5, NFKBIL1, NIBAN2, NOD1, NSUN4, NUP205, OXR1, PFN2, PGM1, PIMREG, PNPT1, POLN, PPP1R3C, PRKCSH, PSMB1, PTPN4, RBM17, RIOK3, RRAGC, RSRC2, SDS, SEC63, SLC38A1, SNX9, SOHLH2, SOX21, STAC3, TOP6BL, TRIM5, UFD1, UNC45A

Column: 12906_2024_4523_MOESM3_ESM.pdf-85-LHPP
Genes (84): ACAD10, ACBD3, ARHGEF16, ATG3, ATG4A, ATP5PO, BCAP31, BRD8, CCDC33, CDC42SE2, CDCA8, CLEC11A, CNOT7, CTNNAL1, DBNL, DDX46, DEFA1, DIP2B, DNASE1L1, DUOXA2, EGFL7, EIF3C, ELOA, ENDOV, EP400, FCN2, FGD5, FGF11, FHIT, FRS3, GH2, GIT1, GNA14, GNAL, GNG10, H1-1, H2AC15, HRH3, HSF2, IFI30, IK, LAMC3, LSR, LY6G5B, MED16, MEP1B, MFAP2, MKNK1, NCKIPSD, NPHP1, NPTX1, NUAK2, PEBP4, PKIA, PKP4, PPP1R8, RAMP3, RGS12, RHOG, RNF41, RNPEP, RPL37, RPP40, SBF2, SENP2, SF1, SIGLEC1, SIM1, SIPA1L3, SLC23A2, SLC30A5, SLC5A4, SNX17, SRPK2, SUPT20H, TMEM108, TRIM11, TUBGCP4, UBAP2, UBL3, VASH2, VPS13C, WDR3, ZNF230

Column: 12906_2024_4523_MOESM3_ESM.pdf-86-KBTBD4
Genes (90): ACER2, ACTR3B, ADAD1, ADAMTS3, ADCY4, ATP6AP1, BRSK1, C2orf80, CCDC7, CDHR1, CDK17, CDK5RAP2, CFAP418, COL8A2, COX6B1, CPSF4, CROCC, DCAKD, DEPTOR, DNAJA2, DSCC1, ELL2, ENPP3, EPHA6, EXOSC4, EXOSC8, FNDC8, GOPC, GRHPR, HMG20A, HOXC8, HOXC9, HRK, IQUB, ITLN1, JPT1, LSM7, LYPD5, MAGI3, MEI1, MORF4L2, MRPL11, MSTN, MYL6B, MYO10, NANOS3, NDUFB3, NEDD1, NR2C1, PBX4, PCDH17, PEX13, PLA2R1, PRB4, PSMD12, PYGB, RAB11FIP1, RBAK, RBPMS, RFTN1, RGS19, RNGTT, RP1, RYK, SEMA6A, SEMA6B, SENP3, SETD9, SFMBT1, SHC2, SLAMF6, SLC7A4, SP2, SPRR1B, SRSF9, ST7L, SUN2, TAF4, TMEM18, TNRC6A, TRDMT1, UBQLN2, USP25, USP38, VPS45, WDR73, YTHDF3, ZBED3, ZNF225, ZZZ3

Column: 12906_2024_4523_MOESM3_ESM.pdf-87-A1CF
Genes (91): AARS2, ADH7, ALG12, APOM, ARHGEF10, ATAD3C, BDKRB2, CA1, CCHCR1, CELSR2, CHAF1A, CHST7, CLASP1, CNMD, CNOT11, CPM, CSRNP3, DRAM2, DUSP5, DYNLT1, EFHC1, EHD1, FBXL2, FKBPL, GABARAPL2, GABBR2, GNAT2, GTF2H2C, GTF2IRD2, HBG1, HIF3A, HKDC1, HMGN5, HTR3B, IRAK3, LARGE2, LMTK1, LUC7L, MAFK, MANSC4, ME1, MTFP1, MXD3, NBPF20, NUMBL, ORC5, PAK1IP1, PARP3, PI4K2A, PI4KB, PRAP1, PTPMT1, RANGAP1, RBM27, RS1, RTCB, RXFP1, SACK1H, SEC23A, SEMA6D, SETX, SLC12A5, SLC25A22, SLC30A10, SLC3A1, SLC9A7, SLCO6A1, SNTA1, SUMF1, TAF5L, TAOK1, TBX15, TBX18, TCEAL7, TMBIM6, TONSL, TRMT10C, TSHZ3, TSN, TSPYL2, TWF1, U2AF2, UGP2, USO1, USP4, UXT, VTI1B, WDR26, WDR36, YTHDC1, ZCCHC10

Column: 12906_2024_4523_MOESM3_ESM.pdf-88-ETFB
Genes (88): ADD3, ADGRF1, ADRA2A, AMOTL2, AMPD1, C1D, CCNL2, CEP170B, CPNE1, DCST2, DNTTIP1, ERVFRD-1, F2RL2, FAM53B, FBLN2, FBP2, FRAT2, GABRR3, GLE1, GLYR1, GOT1, GPAT2, GUCA1A, H1-10, HBS1L, HCRTR2, HIRA, HMGCS1, HMGN2, HNRNPA0, HRG, IFT74, KCNH4, KCNK2, KDF1, KLF15, KRTCAP2, LILRB2, LMAN1L, LNX1, LTK, LY6E, MED13, MED21, MEIOB, MRGPRD, MRPL45, MRPS6, MTERF4, MYOT, NAV1, NCR3LG1, NOL7, NSMCE3, NXF1, OPHN1, PAK3, PDLIM1, PHRF1, PKNOX1, PPP1R12B, PPP1R14A, PPP3CA, PWP1, RALGAPB, RASA4, RGL2, RNF144A, RPS4Y1, SH3TC2, SP4, STK24, STRA6, STT3B, TANK, TFPT, TMEM184B, TPH1, TRIM13, TRIM44, TUBA8, VAT1, VPS18, WDR4, WLS, XPR1, ZC3H13, ZG16B

Column: 12906_2024_4523_MOESM3_ESM.pdf-89-ANGPT4
Genes (92): ADGRL2, AEBP2, AP4E1, ARL8A, B3GALT4, BAG2, BCL2L10, C14orf93, CD3G, CLN6, CLPX, CMSS1, CTNS, CTSE, DCAF15, DCTD, DUS3L, EDF1, EDRF1, EFHD2, ETF1, FBXW11, FRY, G0S2, GOLGA2, GTSE1, H2AZ2, HES6, HOXC10, IDH3G, IL10RB, INTS10, KATNA1, KPNA4, KREMEN1, LAMTOR3, LARP4B, LMAN1, LRRC32, LRRC47, MAP7, MIA3, MKRN1, MYNN, NAV2, NEMP1, NHERF2, NRK, NUP160, PAIP1, PARD6A, PARD6B, PARP8, PCCA, PFDN1, PLAAT3, PLAGL2, PLCB3, POPDC1, PRRC2C, RAB1B, RBM33, RIMS1, RNF114, RPL37A, RSPO3, SFI1, SHC4, SHKBP1, SIX2, SKA1, SLC26A1, SLC2A12, SLC2A4RG, SLC39A8, SLIRP, SMARCD3, SRP14, SRSF10, ST8SIA6, SUPT16H, TAF10, TASP1, TENT5C, TFCP2L1, THOC6, TSPAN12, VARS2, VASH1, VPS4B, WAPL, YPEL5

Column: 12906_2024_4523_MOESM3_ESM.pdf-90-ARHGAP8
Genes (89): ARHGEF10L, ARHGEF18, ASPG, ATP1B2, BUD13, CD300E, CDCA3, CGGBP1, CLINT1, CORO1A, CXXC5, DHX40, DUSP2, EHD2, ERI1, EXTL2, FAF2, FBLIM1, FEZ1, FXR2, GABPB1, GABRA6, GET4, GPR55, GPRC6A, GRID2, GRM4, GTF2H3, HEPH, HHEX, HYLS1, IBTK, IGSF21, IL36R, ITSN1, KRT74, LFNG, LGALS13, LONRF1, LRIG3, MEF2A, MEPE, MRPL47, MYL12A, NANOGP8, NCOA7, NKRF, NOX5, NRBF2, NXPH1, P2RY12, P3R3URF-PIK3R3, PBX3, PCMT1, PHETA1, PHF14, PIAS4, PLEKHA7, PPT1, PRIMA1, PSMD13, PTCRA, RABGAP1L, RAD1, RNPC3, RPL36A, RPS27L, RSL24D1, SERPINB7, SIGLEC7, SLCO4A1, SON, SPATC1L, SPOCK2, SRP9, ST3GAL2, TAX1BP3, TFB1M, TIMM50, TMEM165, TPP2, TRAK2, TRD, TRIT1, UBE2Q2, UCN, VAMP8, WDR1, WDR18

Column: 12906_2024_4523_MOESM3_ESM.pdf-91-NGB
Genes (84): ADGRL3, ASF1A, ASIC1, BMAL2, CALML5, CAMK2A, CCDC68, CEP164, CES1, CNKSR1, CNOT1, COPE, CPO, DMKN, DNAJB12, ELAVL3, ENTPD5, EPC1, FAM161A, GEMIN5, GIGYF1, GJA3, GMFG, GZMA, HLA-DOB, HLA-DRB3, HNRNPUL2, HORMAD2, ICAM3, IMPG1, IRF9, KIF3A, KMT2E, LARS1, LTV1, MEF2B, MEPCE, MMP25, MRPL20, MRPS21, MXRA8, MYO9A, NCDN, NDUFAB1, NRXN3, P2RX3, P2RY1, PDE3B, PFDN4, PLD3, PLXNA2, PRAM1, PTTG1IP, PWP2, RAE1, RAP2C, RBM20, RGMB, S100A5, SAMD4B, SCAMP2, SEC61B, SELPLG, SH3GL2, SIVA1, SIX3, SLC25A43, SNX27, SRP68, SSR4, STMN2, SUCLG2, TBC1D2, TBCE, TECR, TFAP4, THOC2, TMED10, TNFAIP6, TPK1, UBE2M, UCHL5, UNC93B1, ZW10

Column: 12906_2024_4523_MOESM3_ESM.pdf-92-PATJ
Genes (91): ADCY7, APLNR, APLP2, APOBEC3C, AQP7, ARHGAP10, ARIH2, ARMCX2, ARSG, ASCC2, B4GALNT1, CALCOCO1, CCL14, CDH19, COMTD1, CYB5D2, DUSP10, DZANK1, EIF1AD, EPN1, EXD2, FCER1A, GALNT1, GLRX, GNA15, GRSF1, GTF2E1, H2BC12L, H2BC3, HAS3, HOXD9, ICMT, IFT46, IFT88, IGBP1, IL22RA2, INSIG2, INSRR, IPO4, IPO8, ITPA, LSM14A, MAG, MAN2A1, MANBAL, MARK2, MED6, MRPS27, MSBP1, MTHFS, NDRG4, NFS1, NOL3, NR2F6, NUDCD1, OPA3, PAG1, PFKFB2, PGAP2, PIAS2, PLRG1, PPM1H, PPP1R2, RAP2B, RBM15B, RHBDD3, RNF40, SLC45A1, SLC6A19, SORD, SRGN, SRRM2, STK31, STK32C, SUMO3, TICRR, TMEM240, TNNI3K, TOM1, TOMM40, TTC28, TXLNA, UAP1, UBE4A, UCMA, UTF1, WDHD1, WDR20, WDR62, ZBTB48, ZNHIT1

Column: 12906_2024_4523_MOESM3_ESM.pdf-93-CDYL
Genes (85): AAMP, ADAMTS5, AKAP10, ALDOC, ANKHD1, ARHGEF9, ATAD1, ATP5IF1, AUP1, CCDC50, CCL16, CCNY, CDC123, CDKL2, CEP170, CEP41, CLMN, CLPB, CORO6, CPAP, CRTC2, CST7, DEFA5, DGAT1, DGUOK, DMXL2, DNAH2, DNMBP, DPYSL3, DUSP14, DUSP9, EDC4, EIF2S3, EIF4ENIF1, ELMO2, EPM2AIP1, EXTL3, FASTKD4, FUT5, GLIS2, GRIA1, GTPBP1, HAUS8, HOGA1, HSDL2, INO80D, JARID2, L1TD1, LIN7C, LRRC8A, MKNK2, NDUFS3, NFIA, NPEPPS, NPTN, NUDT21, OXSR1, PARP14, PDHX, PIKFYVE, PKNOX2, PLEKHA6, PNISR, POLRMT, PRICKLE1, PTAFR, PUS1, RAPGEF3, RPL39L, RPP25, SEC62, SELENOW, SLC12A6, SLC31A1, SSR3, TBC1D13, TEFM, TIPIN, TRIM47, TSSK6, UBA5, UBQLN4, WBP11, ZC3HC1, ZHX3

Column: 12906_2024_4523_MOESM3_ESM.pdf-94-OSBPL5
Genes (80): AASS, ABLIM1, ACADVL, ACTR1A, ADRA2C, ALDH18A1, AMMECR1, AP2S1, ARFGAP2, ARGLU1, AS3MT, ASCC3, ATP6V1E1, CACNB4, CARMIL3, CCL23, CLTCL1, COPS4, CPSF2, CSTF3, CTAGE4, DCUN1D5, DDX56, DNM1, EXOSC5, FIS1, GAMT, GYG2, IDS, KCNA10, KCTD8, KDM1B, KIR3DL2, LIMCH1, LRPAP1, MED10, MYLK3, NCAPH, NEURL4, OAS3, OLFM2, OTUD3, PCNX1, PEX12, PKN2, PNCK, PNPLA4, POLR2H, POMT2, PPIH, PPP1R3D, PRORP, RAD9B, RASSF10, SCAF8, SCYL2, SEC13, SF3A2, SLC1A3, SLC1A4, SLC25A19, SLC38A9, SRFBP1, SRRM1, STRIP1, TDRKH, THOC7, TIPE3, TLN2, TNP1, TUBGCP6, TXK, UPRT, USP12, WASHC1, WDR46, WDR49, YPEL3, ZIC3, ZNF540

Column: 12906_2024_4523_MOESM3_ESM.pdf-95-CLASP2
Genes (87): ACTL9, ADAM22, ADAMTS20, ADK, AFAP1L1, ALG8, ANKRD27, AP1S2, APOBEC1, ARHGAP17, ARPC3, BAZ2B, BRF2, CACNA1F, CCDC154, CHP1, CLK1, CYP51A1, DECR1, DLX5, DNAH3, DSN1, EBF2, EGR3, EIF4G3, GPX8, GRK4, HERC5, HOXD3, HTR2C, HTR3C, IGK, IL21R, ITGB1BP1, KIFC3, LEO1, LONP2, MADCAM1, MARVELD1, MED8, MKLN1, MOK, MRPS18B, MRTFB, NBPF6, NELFE, OSR1, PIGU, PIGW, PKMYT1, POU2AF2, PPP4C, PRCP, PRKAB2, PSD4, RAB3C, RALGAPA2, RND3, RNF214, RPRD2, RRAD, RSAD2, SAE1, SCFD2, SERTAD1, SHCBP1, SLC38A3, SNRPD2, SOCS7, SPRR2A, SRBD1, SUMO4, SYMPK, SYNJ2, THEM6, TLE5, TP53RK, TREX2, TRMT112, TROAP, VGLL1, VPS41, XPO7, ZNF394, ZNF592, ZNF701, ZNF804A

Column: 12906_2024_4523_MOESM3_ESM.pdf-96-HBD
Genes (90): AANAT, ADSS1, ALDH1B1, ANP32E, AP2A2, ARHGAP15, ASAH2, ATG9A, ATP6V0A1, ATP6V0C, ATP6V1C1, C1GALT1, C2CD3, CCDC80, CCDC91, CEP350, CHCHD2, CHRDL1, CNOT8, CPT1C, CSF2RB, DDX23, DNAJC5, EVI5, FBXO10, FKRP, GSPT1, HMGCLL1, HNRNPH3, HP1BP3, HR, IMP3, ITGBL1, KIF18A, KIF21A, KRT72, KRT84, MAP1LC3C, MOV10, MPHOSPH9, MRPL13, MRPS25, NCK2, NCOA5, NDST3, NDUFA9, NKX6-1, ODAD1, OTUD5, PCNP, PDIA4, POF1B, POLG2, POMP, PREB, PRKG2, PROKR1, PSMB10, PSME2, PTGFR, PWWP3B, QPCTL, RAB6A, RAI14, RBP7, REPS1, RNF220, RPS6KC1, SACK1C, SNRPA1, SNRPF, SPATA6, SPTY2D1, STAB1, TFEC, TMEM164, TNNI2, TOX2, TRIOBP, TRMT9B, TRPA1, TSC22D3, UBR7, USP24, VPS11, XRN2, ZFHX4, ZNF366, ZNF638, ZNF845

Column: 12906_2024_4523_MOESM3_ESM.pdf-97-SOX14
Genes (87): ACBD5, AGBL1, AGFG2, AP1B1, ARMC8, ASH1L, ATG4C, ATL3, BTAF1, CALU, CDH6, CERS6, CHRM1, CHST9, CNOT12, CRLF1, DCPH1, DPM3, DPY30, ERI2, FAM193A, FARSA, FBXO39, FERMT3, FREM1, GDE1, GPATCH8, GRIA4, HM13, HS3ST2, IL34, INTS2, ITPRID1, KIR2DL4, KIRREL3, KPNA3, KPNA6, KRT71, LEFTY1, LEMD2, LRRC4C, LSM11, LYRM4, MACROH2A2, MAGI1, MANBA, MCAT, MTPAP, NALF2, NIPSNAP1, NSRP1, PEX11B, PHLDB2, PLCZ1, PPP2R5B, RABEP1, RIC3, RIN3, RNF19A, RNFT1, RYR3, S100A3, S1PR2, SEPSECS, SERPINA4, SHROOM3, SLC10A6, SLC12A4, SLC7A8, SLIT3, SRGAP2, SSBP3, STK17A, STX16, SUGT1, SUMO2, TAB3, TAS2R4, TEX10, TLK1, TRAPPC2L, TRIM59, UBR2, VARS1, ZNF185, ZNF223, ZNF496

Column: 12906_2024_4523_MOESM3_ESM.pdf-98-EFR3B
Genes (82): ADGRL4, AK4, ALG13, ANKS1B, AOX1, ARID3A, ATAT1, ATPAF2, BBS12, BMS1, C10orf90, CBLIF, CCDC18, CCZ1, CLIC6, CLNS1A, CLUH, COPS8, CRNKL1, CSNK1G2, DCAF8L1, DENND1A, DENND5B, DHX36, DNAJC9, DTYMK, EYA3, FBXO42, FBXO6, FNDC1, G6PC3, GFPT2, GRIA3, HDAC11, IPO9, ITGAD, KRT6C, KYNU, LAMTOR2, LCORL, LPCAT2, MDN1, MFAP4, MRPL34, NALCN, NARS2, NOS1AP, PADI6, PAPOLA, PIEZO2, PLEKHG6, PLIN4, PLTP, PRPF40A, PTDSS1, R3HDM1, RAPGEF1, RAPGEF2, RGS3, RHBDD1, RHEBL1, SEC22B, SEC24B, SIGIRR, SLC4A4, SNX6, SPATA22, SPRR2D, TBR1, TENM3, TLE3, TMEM126B, TMPRSS15, TRPC4AP, TUBA3C, UBXN4, UQCRB, VGLL3, VPS35, WDPCP, WDR82, ZNF677

Column: 12906_2024_4523_MOESM3_ESM.pdf-99-GPX7
Genes (86): ADAMTS6, ALG11, ALPK2, ARIH1, ATP13A2, ATP5F1C, AVPR1A, BTG3, CACNB1, CCDC22, CLP1, CNTN2, CREBZF, CTPS2, CYRIA, DAD1, DDAH2, DEGS1, DGKH, DNAI1, DPM2, EBNA1BP2, FAM219B, FBXO15, FNBP1, FREM3, GAREM1, GBF1, GJD4, GPR160, GRK7, GSTT2, GTF2F1, HIPK3, HTR5A, IL12RB2, IL20RA, IRF2BP1, KHK, LAD1, LLGL2, MAT2B, MFAP1, MRM3, MRPL18, N4BP2L2, NAA11, NLRC4, NOSIP, NPPC, NT5DC2, OCEL1, P4HA3, PAOX, PDCD2L, PELI1, PHKA2, POU3F3, PRB2, PRDM10, PRKAG3, PRKRA, QRICH1, REEP3, RP1L1, SAA4, SBF1, SCN3A, SERPINI2, SLC39A14, SLC5A7, SMG6, SPART, SRPRB, STAU2, TIGD6, TMEM119, TRNT1, TTBK2, UNC13B, VSTM4, WDR45B, ZBTB38, ZIC4, ZNF787, ZSCAN5A

Column: 12906_2024_4523_MOESM3_ESM.pdf-100-RGSL1
Genes (89): A4GALT, ANKRD12, ATP2A1, ATXN2L, B4GAT1, BAIAP3, BLOC1S1, C4BPA, CACNA2D3, CDK5RAP1, COL5A3, COX7B, CPEB2, CPEB4, CRYBB2, CYP4X1, DDRGK1, DENND2D, DHX57, DIS3L, DLG2, DRG2, E4F1, EAPP, ECPAS, ELMOD3, ELOA2, ENO3, FAM110B, FOXJ2, GALK2, GCNT1, GCSAM, GPATCH4, GRK1, H2BC12, HAL, HECW2, KPLCE, LENG8, LYPLA2, MAGOH, MINK1, MRPS2, MTREX, MYO15A, NEIL3, NFRKB, NIFK, NUP153, NUP35, OSBPL6, PDK3, PEX5L, PNPO, POTEJ, PPP1R18, PTCD1, PTRH1, RASSF3, RELCH, REPIN1, RHOT1, RNF169, RSBN1, SEC61A1, SGTA, SKOR1, SLC25A10, SNX16, STK25, TMEM126A, TRIM56, TRIM62, TSPAN7, TUBGCP2, TXNDC5, UBAC1, UBASH3B, UBE2J2, UGT2B10, USP32, USP6NL, VCPIP1, VDAC3, VPS33A, ZNF175, ZNF24, ZNF428

Column: 12906_2024_4523_MOESM3_ESM.pdf-101-TAS1R3
Genes (84): ADD2, ALG14, AP1G1, ARHGEF3, ATP6AP2, BACE1, BRPF3, CABP1, CCDC69, CCNQ, CDIPT, CFAP44, CLPP, COL21A1, DCHS1, DCST1, DFFB, DHX33, DNAJC10, DUOX1, ERFE, ERICH6B, ERLIN1, EXOC7, EXOSC2, FAAP100, FADS3, FBXO45, GIPR, GLIS3, GNPAT, H2BC5, HECTD3, HYAL3, INSL4, INTS9, KANK1, KCNK5, KLHL2, LRCH3, ME2, MNDA, MPZL1, NBPF12, NCBP2AS2, OPRL1, OVOL1, PCSK1N, PF4V1, PIGV, PJA1, PLBD1, PNMA8A, POLR2C, PPP1R3F, PRICKLE2, RAB12, REEP1, RPAP1, RSBN1L, SARS1, SMPD2, SMPD3, SMU1, SNAP23, SSR1, STX6, SWT1, TBL3, TNNT1, TNRC18, TRAF3IP2, TRIB2, TRIM3, TSPYL1, TTLL10, UGT3A2, WDR12, YARS1, ZFC3H1, ZKSCAN8, ZNF143, ZNF274, ZNF404

Column: 12906_2024_4523_MOESM3_ESM.pdf-102-ZSCAN32
Genes (81): AGPAT1, ANKRD6, ARHGAP27, ARPC4, ASPRV1, BCKDK, BLVRA, BTN3A2, C2CD2L, CATSPER2, CENPS, CEP85, CMTR1, COX7A2, CPVL, CRACDL, CTSO, DAB1, DAOA, DCBLD1, DHRS3, DSEL, DSTYK, DYNC2I1, ESYT1, EXOSC6, FBXO3, FKBP3, FMOD, FOLR3, FOXO6, GATM, GLRA1, H2AJ, H3C14, HES2, IFT43, ILRUN, ISCU, LARS2, LHX6, LRCH4, LSM12, LYNX1, MAPK8IP3, MLKL, MYDGF, NEFM, PEX26, PHAX, PHF2, PICK1, POLR2G, PRRX2, PSMB3, RAB6B, RALGPS1, RBM26, RLF, RNPS1, RRP12, SFXN1, SNX32, SPATA2, SPTBN4, TAF9, TEX264, TMEM26, TMEM45A, TMX1, TNFAIP1, TRABD, UBE2E3, UFM1, UGGT1, USP13, VPS33B, ZDHHC14, ZHX2, ZNF598, ZWINT

Column: 12906_2024_4523_MOESM3_ESM.pdf-103-CEP128
Genes (89): AGAP1, AP1M2, AP4M1, ARL6, ATP5MG, BAG4, C19orf53, C3AR1, CBLC, CCDC120, CDKN2AIP, CEBPE, CENPT, CHI3L2, CLIC3, CMAS, CNOT2, COA3, COG7, COL6A2, CORO2B, CRAMP1, CYFIP2, CYP2S1, DECR2, DLX6, DNAJB2, DPF3, EMID1, FAM50B, FYCO1, GADD45GIP1, GDPD5, GNGT1, IQSEC1, KMT5C, LAMTOR1, LRRC31, LRRN2, LSG1, MAP1A, MAP3K12, MARCHF8, MAST1, MID2, MTMR4, NCAM2, NCBP3, NDUFA10, NDUFS7, NKX2-3, NLRP2, NLRX1, NSMCE1, OTULIN, OXLD1, P2RY14, PAM, PCGF6, PITPNM1, PLIN3, PPP1R11, PWWP2B, RAB40B, RIPPLY2, RLIG1, RPIA, RTN1, SBSN, SCIN, SETD1B, SH3GLB2, SLC12A7, SLC35A5, SRSF4, TCF25, TNNI1, TRAPPC1, TRMT1, TRMT1L, TSFM, TSPAN5, UBXN7, UCK2, ULK3, UMOD, ZBED6, ZPR1, ZSCAN16

Column: 12906_2024_4523_MOESM3_ESM.pdf-104-LUZP2
Genes (85): ABT1, ACOXL, ACSBG2, AHSA1, AQR, ASGR2, ATG4D, BCAT2, BET1, BPIFB2, BRINP3, CCDC9B, CEP162, CEP83, CHDH, CIAPIN1, CLN5, CLSTN3, CMC2, COL15A1, CSRP2, CYP2C18, DCAF6, DDX54, DIXDC1, DNTTIP2, DUSP21, GALNT2, GAS2L2, GNG8, GOLGA3, GTPBP10, GYS1, HFM1, HIGD1A, IGLL1, IRX4, ITFG1, JADE1, JAKMIP2, KLRC2, KRTAP10-1, KXD1, LCLAT1, LRIG2, MRPS5, MRTO4, MTCH2, MVB12A, NBPF26, NCS1, NDUFA5, NFE2L1, NHSL3, OR1E2, ORM2, PANX1, PCNX2, POC5, POLD4, RAB4A, RBP2, RETREG3, RGS10, RPH3A, SLC25A12, SPSB1, SYTL4, TAF2, TCF19, THAP4, TMC1, TOGARAM1, TRAM1, TRAPPC10, TTLL1, TUBE1, USP27X, USP3, UTP18, UTP3, XYLT2, ZC3H7A, ZNF28, ZNF83

Column: 12906_2024_4523_MOESM3_ESM.pdf-105-DYNLT2
Genes (86): ABCB9, ACAP2, ADGRF5, AKIRIN1, ALPK1, AMDHD2, ANGPTL6, APMAP, ARVCF, ASAP2, B3GNT3, BCKDHB, BMP2K, BTBD7, C1GALT1C1, CDK19, CER1, CNN2, DCAF4, DCTPP1, DNAJB9, DNPEP, EFCAB10, EIF3J, EMB, EMILIN1, FAM149B1, FGD4, GCNT2, GNAZ, GORASP1, GSTA4, HVCN1, ILKAP, KANK2, KHDC4, LRRC4, MBIP, MRPL4, MYO1D, NCLN, NINL, NMT2, NPR2, NUFIP2, OPRK1, PIK3AP1, PLAA, PLXNB2, PTPRB, RAB8A, RAI2, RASD1, RAVER1, SALL2, SAP30BP, SCN4B, SEC23IP, SEMA3G, SERPINA2, SLAIN2, SLC25A40, SLC28A3, SPACA7, SPR, SRXN1, STK26, STX17, SUPT7L, SVBP, TAOK2, TEKT5, TIPE1, TMEM209, TMF1, TNIP3, TP53I11, TRIM6, TRIR, UPF3A, UTY, WBP2NL, YLPM1, ZBTB8B, ZDHHC11, ZHX1

Column: 12906_2024_4523_MOESM3_ESM.pdf-106-LOC642846
Genes (83): ADAMTS10, ADAT2, ADCYAP1R1, AKAP8L, AMER2, AMTN, AP5B1, ARF5, ASPA, ATMIN, ATP1A4, BACC1, C1orf21, C1orf35, CA11, CCDC124, CCDC83, CCDC93, CD160, CEP19, CEP295, CFAP251, CMTM7, CPLX3, DNAH7, ERICH1, FKBP10, FRMPD2, GDAP1L1, GTF3C4, HARS2, IFT27, IQGAP2, KCNA3, MEX3A, MINDY1, MOSPD2, MRPL15, MRPL52, MRPS18A, MRPS31, MSL2, MSL3, MTCL2, MTMR14, MUC19, NDUFAF3, NKX2-6, NOMO1, NOSTRIN, NRM, NTAQ1, NUBP2, OTOP2, OTUD6B, PCOLCE, PHF12, POTEG, RAPGEF6, RNPEPL1, SF3B6, SLC16A2, SLC18A3, SPON1, STON2, TBX10, TDRD7, TEKT3, THAP12, TIMM9, TLE2, TMED9, TOM1L1, TRPV5, TSEN34, UBE2O, USP20, USP30, UTP23, YIF1B, YPEL1, ZNF574, ZP3

Column: 12906_2024_4523_MOESM3_ESM.pdf-107-IKBIP
Genes (82): ABHD5, ACTL6B, AP1S1, APOBEC3H, ARR3, ARSD, ATP6V0A4, AVPR1B, BICD1, BTBD9, C1QC, CA10, CCDC137, CHKB, CLK3, CMPK1, CSNK1G3, CSRP1, CYP20A1, DDX24, DGAT2, DOCK9, EIF2B1, ESRP2, FBXO46, FCGRT, FOXD2, FUT7, GBX2, GJC1, GOLT1A, GZMH, HYCC1, ICAM2, INTS12, IWS1, KASH5, KCND2, KIN, KLHL27, LEPROT, LIPH, MAGEF1, MAN2C1, MRC1, MRPS35, MT1H, NME7, OGFOD1, OPRPN, OXER1, PAFAH1B3, PAQR8, PDZRN4, PIGY, POLR1E, PRDM6, RBM4B, RER1, REXO4, RNF111, RPF2, SCYL3, SDAD1, SLC15A1, SLC16A5, SMCR8, SMG9, SNX1, SQOR, TAF6L, TAF7, TM9SF2, TMEM14B, TNR, TRAF3IP3, TRPV2, VIPR2, WDR35, ZC3H18, ZDHHC7, ZNF451

Column: 12906_2024_4523_MOESM3_ESM.pdf-108-ZNRD2
Genes (83): ACOT13, ANGPTL3, AP3S1, B4GALT7, CACNG1, CEPT1, CFAP77, COXFA4, CRADD, CYTH2, DDI1, DDX49, DEFA4, DENND4C, DHRS4, DNAJB5, EIF4E2, ELL3, EMILIN2, EPN2, ESYT2, EXOSC7, FRMD6, FRYL, GALNT4, GALR2, GLRX5, GNL3L, GOLGA4, HEATR1, IQCN, LMLN, MARCHF6, MCMDC2, MEOX2, MGAT3, MORC4, MRPL41, MRPS28, MTHFSD, MYH7B, MYL12B, MYLK4, NCCRP1, NCKAP5L, NFE2L3, NR2E1, NTNG1, OLAH, PCLO, PLEKHG4, PLSCR1, PNPLA8, PPAN, PPP6R3, PRRG4, RAB3IL1, ROPN1L, RPAP3, RPL3L, SAMD7, SCAF4, SERPINA12, SLC27A2, SLC31A2, SLC35D2, SLC39A9, SLITRK6, STRN3, SUSD4, TMEM158, TMEM214, TOR1AIP2, TRIM40, TSC22D2, TSPYL5, TTL, TXNL1, ULK4, UPK1B, USP19, XPOT, ZBTB10

Column: 12906_2024_4523_MOESM3_ESM.pdf-109-MTF2
Genes (82): ADAMTS16, AGAP3, AGAP4, AGPAT5, AP5Z1, ARF3, ARL6IP4, ARPC1A, CFAP68, COPZ1, COX6A1, CRYM, CYP2D7, CYREN, CYTH3, DBP, DMRT2, EEF1E1, EML2, ERGIC1, FBXO28, FNBP4, GCNA, GRAMD1B, HMBOX1, HMGCS2, HOXB6, INTS3, INTS5, ITIH2, ITPKA, KATNAL1, KATNAL2, KLHDC2, LRRC1, LRRC34, LTN1, MAP7D1, MARCO, MED20, MOSPD3, MRPL22, NINJ1, NOC2L, NOC4L, NPSR1, NT5C1B, PBLD, PHC2, PHLDB3, PLD5, PNMA1, POGLUT3, PRG4, PSORS1C1, QSOX2, RAB34, RAB3IP, RBMS2, RELT, RFXAP, RIMKLB, RRP15, RUSC1, SLC9A8, SLTM, SMIM10L2A, SNRNP27, SRPX, STARD4, STK38L, STX10, SUMF2, SURF6, SYT8, TAOK3, TIMM44, TMEM109, UBP1, ZNF221, ZNF45, ZNF512

Column: 12906_2024_4523_MOESM3_ESM.pdf-110-NABP2
Genes (83): AADAC, AAR2, ACAP3, BPIFB1, BRPF1, BTN1A1, BZW2, C14orf39, CAPZA2, CASTOR2, CCDC12, CDC14B, CHAMP1, CHRNE, CIDEA, CLBA1, CNOT10, COA8, CRIP1, CSTF2, CYLC1, DCSTAMP, DNAL4, EIF2B3, EIF3K, EPB41L4B, FCGR2C, FFAR1, GMCL2, H2BC11, HOXC11, HSPA4L, HYAL4, IDI1, IL36G, INPP5J, ITSN2, KDM4E, LGALSL, LOXL3, MICAL3, MIOS, MRPS15, MTO1, MYADM, NDUFB8, NEURL1, NVL, NXN, OSBP2, OSBPL3, OTOR, PCBD2, PCP4, PDSS1, PHKG2, PRIM2, PSMD5, RBM7, RGS8, RPP30, S100A13, SLC37A2, SMIM38, SNX2, SNX5, SWAP70, TARP, TENM2, TIMM21, TMED3, TMEM140, TOMM40L, VNN2, WDR55, WWC3, ZNF214, ZNF232, ZNF48, ZNF572, ZNF768, ZRANB2, ZSWIM4

Column: 12906_2024_4523_MOESM3_ESM.pdf-111-TGS1
Genes (89): ADAMTS12, ANAPC11, ARPC5L, ATP5ME, BAIAP2L2, C12orf76, C1QTNF5, C9orf78, CCNP, CEACAM4, CHST8, CLCC1, CORT, CTF1, CUEDC1, DDAH1, DDX51, DDX55, DISC1, DISP1, DNAJC3, EMX1, GAN, GDA, GPANK1, HNRNPA1L2, HPS4, IDO2, INAVA, INPP1, INTS1, KLC2, KLF3, KLHDC8A, LARP6, LPCAT4, METAP1, MLEC, MMADHC, MPHOSPH6, MRPL38, MRPL9, MS4A5, MUC22, MYO5C, NDUFS8, NGLY1, NIT2, NKAP, NOL10, NRXN2, PAAF1, PCBP3, PDILT, PELO, PLPPR2, PROZ, RABGEF1, RBM12, RBM22, RDH13, RPF1, SARDH, SENP8, SEPTIN5, SHANK2, SLC66A2, SLITRK1, SLITRK3, SMC5, SOCS4, SPNS3, SRR, SYCP3, SYT2, SYT5, TBCA, TBCD, TFB2M, TIMD4, TNRC6C, TOMM34, UBXN1, ZACN, ZNF43, ZNF473, ZNF480, ZNF560, ZNF639

Column: 12906_2024_4523_MOESM3_ESM.pdf-112-MTFR2
Genes (81): AAK1, ACTN3, AGBL2, AK1, AMPD3, ANKS1A, ATP13A1, ATP5MF, BICD2, CALCOCO2, CASQ2, CATSPERB, CDC40, CEP135, CPEB3, CRIM1, CSTF2T, CYB5R1, CYP2W1, DDX42, DGKZ, DPT, EEA1, ELF2, ERAP2, FAM184A, FDXR, FOXJ3, GCNT4, GPATCH1, GPBP1L1, GSDMD, HAUS1, HIVEP2, IGLL5, ITIH3, LBH, LSM3, MAP7D3, MAPK8IP2, MDFI, MED18, MED22, METTL18, MMS22L, NDUFB4, NME3, NRDC, OMP, ORMDL1, OSBPL8, PCF11, PFDN5, PIGF, PIGH, PIGK, PITRM1, PLS1, POLR2I, PPP1R16A, PPP2R3B, PRPF38A, PSMD8, RADX, RBMX2, RIMBP2, RMDN3, SCOC, SHLD1, SLC24A5, SNX13, SYN1, SYNC, TEAD2, TMX3, TRIM23, TUBB8, UBE2L6, VEZF1, ZFP1, ZNF713

Column: 12906_2024_4523_MOESM3_ESM.pdf-113-PAPSS2
Genes (69): ACTL7A, ALDH6A1, ANKRD16, ANP32B, ARRDC1, ARSL, ATP5PD, BRIX1, CAMSAP3, CARD6, CCNJ, CCSER1, CDR2L, DBI, DCP1A, EEFSEC, FBXL17, FUNDC1, FXYD2, GPM6B, GPR179, GTF3C3, GXYLT1, HMG20B, HS3ST3A1, IFT20, IQSEC2, KIR2DS1, KRT23, MACO1, MCCC1, NADSYN1, NCBP2, NFIL3, NUP43, NYAP1, PALM, PAQR4, PDZD8, PPP2R3A, PSME3IP1, PTPRM, QSER1, RAB21, RGS7, RNF135, RPAP2, RSPRY1, SENP7, SH3BGRL3, SIGLEC8, SLC27A3, SNAP29, STARD7, STRADB, STX18, SYNE3, TARBP1, TBC1D12, THUMPD1, TRIM66, VWCE, WDR81, YPEL4, ZBTB4, ZNF222, ZNF609, ZNF827, ZRANB1

Column: 12906_2024_4523_MOESM3_ESM.pdf-114-MRPL19
Genes (91): ACSS2, ANO10, ARPC5, ASRGL1, ATP11B, ATP9A, BPIFA3, CAAP1, CACNA2D4, CC2D1A, CCDC86, CD180, CDK5R1, CFAP58, CHMP1B, CMTM3, CNIH4, COL27A1, COPRS, CPB1, CTSF, CYP26C1, DAZ1, DCAF16, DCLK2, DEFA3, DENND2B, DNAJC15, DUOXA1, EHBP1L1, FKBP15, GAK, GIPC2, GK2, GTF2F2, H2BC18, HAP1, HAPSTR1, HECTD1, HHATL, HOXB3, IFIT1, ITM2B, KCNS3, KIRREL1, LANCL2, MAGEB16, MCTP1, MED30, MIPEP, MRPL35, MSL1, MSRB3, NDRG3, NGDN, NOC3L, OPN1MW, PIH1D1, PLD6, PPP3CB, PSRC1, RBBP8NL, RBM47, RBMXL1, RHOU, RHOXF1, RRAGA, RTF1, RTF2, SCAF11, SIGLEC15, SKIC8, SKIDA1, SLC25A52, SLC27A1, SLC30A6, SLC41A1, SLCO3A1, SNX15, SPC25, SUCNR1, SYNGR2, TADA2B, TM9SF1, TMEM184C, TMEM98, TMTC3, TTBK1, WIPF2, ZBTB14, ZC3H15

Column: 12906_2024_4523_MOESM3_ESM.pdf-115-SMPDL3B
Genes (84): AAAS, ABRACL, AFG1L, AHCYL1, ARMC10, ARPIN, ATP8A1, BDH1, BTF3L4, C12orf75, C6orf47, CACTIN, CARD8, CDH12, CFDP1, CGB1, CHMP3, CIAO3, CMTM5, COLGALT1, CSTPP1, DAND5, DCAF13, DSCAM, ELOF1, ELOVL2, ENTPD7, ERMP1, EXOC1, EXOC5, FAM162A, GFRA3, GPR85, H1-6, HAPLN3, IFI35, INTS8, ITIH1, JPH4, KDELR2, KLHL8, KYAT3, LDHD, LMAN2L, LRP10, MCF2, MCMBP, MDGA1, MSBP2, MTMR11, NCAPH2, NEB, NMD3, NME6, NPLOC4, NUDT16L1, PDCD11, PFDN2, PHACTR4, PNLIP, POLR3D, POP7, PPP2R2C, PPP3CC, RAB26, RNF180, SAMD3, SCARA3, SCN7A, SLC2A6, SLC6A6, SLX4IP, STARD3NL, TENT2, TM6SF2, TMCO5A, TMEM201, TMEM218, TRMT61B, TUT7, TXNL4A, UTP15, ZCCHC9, ZNF227
